Paper: PMC9872407 (part 2 of 2)
Gene lists read by software from the paper's tables and supplementary files (Rummagene). Names were converted to human gene symbols, whatever the organism studied; row order is not kept.

Column: 13059_2023_2862_MOESM2_ESM.xlsx-table_1_DF_target_category-DF1_unique
Caption: Additional file 2. It contains all processed data that was used to plot all the figures in this manuscript and YTHDF target definitions
Genes (684): AARS1, AARS2, ABCA2, ABCC4, ABR, ABTB2, ACACA, ACVR1, ACVR2B, ADAM10, ADCY6, ADGRA2, ADGRL1, ADRA2C, AFAP1, AFF4, AGTPBP1, AKAP11, ALMS1, ANAPC1, ANKFY1, ANKHD1, ANKRD11, ANKRD17, ANKRD28, ANKRD52, ANKS6, ANO6, AP2B1, APC, AQR, ARAP3, ARFGEF2, ARHGAP23, ARHGAP29, ARHGAP5, ARHGEF12, ARHGEF7, ASB1, ASB6, ASXL2, ATP1A1, ATP2A2, ATP2B1, ATRN, ATRX, BAZ2A, BCL2, BCL9L, BCR, BLTP3A, BNC2, BOD1L1, BPTF, BRCA1, BRD3, BRF1, BRPF1, BTAF1, BTBD3, C10orf88, C12orf43, C19orf12, C1RL, C2CD2, CABIN1, CABLES1, CABLES2, CACNA2D1, CAMSAP2, CAND1, CASK, CASKIN2, CBL, CBX6, CCDC127, CCNF, CCNJL, CDAN1, CDC42BPA, CDC42BPB, CDC42EP3, CDKL5, CDYL, CENPF, CEP170, CEP192, CEP250, CEP295, CEP350, CHAF1A, CHD4, CHD9, CHMP7, CHRNA9, CIC, CILP, CKAP5, CLASP2, CLEC16A, CLIP2, CLN8, CLP1, CLSPN, CNNM4, CNOT1, COL7A1, CPLANE1, CPS1, CPT2, CRAMP1, CRIM1, CSGALNACT1, CTDP1, CTIF, CTNNA1, CTNNB1, CTTNBP2NL, CUL9, CUX1, CYFIP1, DAB2IP, DAGLB, DCAF5, DCLRE1A, DCLRE1C, DCP2, DDHD1, DDX28, DDX54, DENND4B, DGCR8, DGKD, DGKH, DHTKD1, DHX30, DHX57, DHX9, DIAPH1, DIP2B, DIPK1A, DMXL1, DNAJC5, DNMBP, DOT1L, DSEL, DSP, DST, DTX3L, DYNC1H1, EARS2, ECE1, EIF2AK4, EIF3B, EIF4G1, ELF2, ELFN2, ELMO2, ELP1, EML4, ENTPD4, EPRS1, ERBIN, ESPL1, ESYT1, EXOC2, EXOC4, EXOC7, EXOC8, FAM120C, FAM135A, FAM53B, FANCI, FANCM, FASN, FBXL18, FBXO10, FBXO30, FBXO33, FEM1C, FHDC1, FHIP1A, FICD, FLNB, FNDC3A, FNDC3B, FYCO1, FZD4, FZD9, GAK, GAPVD1, GARRE1, GBF1, GCN1, GCNT2, GFOD2, GLG1, GLI3, GNAZ, GOLGA3, GOLGB1, GPAM, GPR107, GPRIN1, GRAMD4, GREB1, GREB1L, GTF3C1, GZF1, HCFC1, HEATR1, HECTD1, HELB, HIPK1, HK2, HMBOX1, HMGXB3, HPS4, HPS5, HRH1, HUWE1, IARS1, ICAM5, IGF2R, IGHMBP2, INTS1, IPO5, IPO7, IPO8, IPO9, IQGAP1, IRGQ, ITGA3, ITPKB, ITPKC, ITPR1, ITPR3, ITPRID2, JAG2, JARID2, JMJD1C, JMY, JPH1, JRK, JRKL, KBTBD2, KBTBD7, KCNC4, KDM2A, KDM3B, KDM5A, KDM5B, KDM5C, KHNYN, KIAA0319L, KIAA1671, KIDINS220, KIF26A, KIF4A, KLHL11, KLHL29, KNL1, KPNB1, KSR1, LAMB1, LAMC1, LAMC3, LARP4B, LARS2, LIFR, LIG4, LRATD2, LRIG3, LRP4, LRRC37A3, LTBP1, LUZP1, MACF1, MADD, MAN2A1, MAP3K3, MAP3K9, MAP6D1, MAPK6, MAPK7, MAPKBP1, MARCHF6, MARCHF9, MAST2, MBD5, MBP, MBTPS1, MCAM, MCF2L, MCM10, MCM2, MCM3AP, MCM6, MECOM, MECP2, MED12, METTL13, METTL16, MEX3C, MIB1, MKI67, MLH3, MLLT1, MLXIP, MLYCD, MMS22L, MOCS3, MOGS, MPRIP, MSH6, MTCL1, MTCL2, MTERF1, MTHFR, MTMR3, MTNAP1, MTOR, MTR, MTUS1, MYBBP1A, MYH10, MYLIP, MYO10, MYO1B, MYO1C, MYO1E, MYORG, N4BP1, N4BP3, NACC2, NAT10, NAV2, NCAPD2, NCKAP5, NCOA1, NCOA3, NCOA6, NCOR1, NCOR2, NDOR1, NDST1, NEDD9, NEK9, NEO1, NEURL4, NF1, NFKB1, NFRKB, NIPBL, NKRF, NOL4L, NOL6, NOMO1, NOMO2, NOMO3, NPAT, NPC1, NR1D2, NR2C2, NRIP1, NSD2, NSD3, NSUN2, NT5DC3, NTN1, NUMA1, NUP155, NUP160, NUP188, NUP210, NUP214, NUP98, OGA, OGT, OSBPL11, OTUD7B, PALB2, PALLD, PAPPA, PASK, PC, PCNT, PDCD11, PDE4DIP, PDGFRB, PDIK1L, PDK3, PDP1, PDXK, PDZD8, PELO, PER1, PFAS, PGBD5, PHF3, PHF8, PHKB, PHLDB1, PHLPP1, PHRF1, PIEZO1, PIK3CB, PIK3CD, PKP4, PLCG1, PLEC, PLEKHA7, PLEKHG2, PLEKHG3, PLEKHG4, PLEKHM2, PLEKHM3, PLEKHO2, PLXNA1, PLXNB1, PLXNB2, PLXND1, PMPCA, POFUT3, POLE, POLG, POLR1A, POLR1B, POLR2A, POLR2B, POLR3A, PPFIA1, PPL, PPP1R3B, PPP1R3C, PPP1R9A, PPP2R3A, PRDM15, PRDM2, PRKCE, PRPF8, PRR12, PRR14L, PRRC2A, PRRC2B, PRRC2C, PSD3, PSMD2, PSME4, PTGFRN, PTK7, PTPN14, PTPN3, PTPRF, PTPRK, PTPRM, PTPRS, PWP2, QRICH1, RAB11FIP1, RABGAP1, RAD54L2, RALGAPB, RANBP2, RANBP6, RAPGEF6, RAPH1, RB1CC1, RBAK, RBM14, RC3H2, RCL1, REST, REXO1, RGP1, RGS12, RHOBTB1, RICTOR, RIF1, RLF, RNF144B, RNF19A, RNF216, ROCK2, RPS6KA3, RPS6KC1, RPTOR, RRAGC, RUBCN, RXRA, SACK1H, SART3, SASH1, SCRIB, SEC24B, SEC24C, SEL1L3, SEMA6D, SETD5, SETDB1, SETMAR, SF3B1, SF3B3, SFMBT1, SFMBT2, SH3D19, SHISAL1, SHPRH, SIK2, SKI, SLC12A6, SLC23A2, SLC39A10, SLC9A6, SLFN12, SMAD5, SMARCC1, SMG1, SMG6, SNAPC4, SNRK, SNRNP200, SOCS6, SOCS7, SPAG5, SPAG9, SPECC1L, SPEN, SPG11, SPIRE1, SPRY2, SPSB2, SPTAN1, SRCAP, SRGAP1, SRRM2, ST6GAL1, STIM2, STX11, STXBP5, SUOX, SUPT6H, SVEP1, SVIL, TACC1, TAF1, TASOR, TBC1D25, TBC1D2B, TBC1D30, TBC1D4, TECPR2, TFRC, TGFBRAP1, THRAP3, THSD4, TJP1, TJP2, TLN1, TLR6, TMEM131L, TMEM231, TMTC1, TNFAIP8, TNKS, TNPO1, TNRC6A, TNRC6B, TNS1, TOGARAM1, TOM1L2, TOP2A, TOP2B, TOP3A, TOPORS, TP53BP2, TPST1, TRAF3, TRAM2, TRAPPC10, TRAPPC8, TRIM25, TSC1, TTBK2, TTF2, TTLL4, TYW2, UBE2O, UBE4B, UBN1, UBR4, UGGT1, UHRF1, ULK1, UNKL, UPF1, UPF2, USP19, USP20, USP22, USP24, USP32, USP34, USP40, USP42, USP47, USPL1, VCL, VPS13A, VPS13D, VPS53, VPS54, WDR33, WDR89, WNK1, WNT6, WRNIP1, WWC2, XPO5, XYLT2, YLPM1, YTHDC2, ZBED6, ZBTB1, ZBTB26, ZBTB34, ZBTB40, ZBTB45, ZC3H11A, ZC3H7B, ZDHHC14, ZDHHC23, ZEB2, ZER1, ZFC3H1, ZFP30, ZFP62, ZFYVE26, ZFYVE9, ZMYM3, ZNF10, ZNF101, ZNF133, ZNF134, ZNF16, ZNF184, ZNF263, ZNF282, ZNF302, ZNF304, ZNF320, ZNF33A, ZNF394, ZNF408, ZNF41, ZNF430, ZNF436, ZNF48, ZNF530, ZNF57, ZNF574, ZNF605, ZNF609, ZNF611, ZNF614, ZNF618, ZNF638, ZNF644, ZNF654, ZNF675, ZNF74, ZNF75A, ZNF761, ZNF808, ZNF813, ZNF823, ZNF83, ZNF839, ZNF845, ZSCAN30, ZSWIM3, ZXDA, ZZEF1, ZZZ3

Column: 13059_2023_2862_MOESM2_ESM.xlsx-table_1_DF_target_category-DF2_unique
Caption: Additional file 2. It contains all processed data that was used to plot all the figures in this manuscript and YTHDF target definitions
Genes (445): ABHD13, ABRAXAS2, ACP2, ADNP2, ADO, ADPGK, ADPRS, AHCTF1, ANKRD10, ANKRD40, AR, ARF6, ARL4A, ARPC5L, ARRDC3, ATF7IP, ATG5, AXIN1, B4GALT7, BACE2, BACH1, BAG5, BAMBI, BCAR3, BCL2L13, BFAR, BHLHE40, BMP6, BMPR1A, BORCS6, BRD3OS, BRI3BP, BTG2, BTN2A1, BTN3A3, BYSL, C1orf74, C2CD3, C5orf15, C5orf24, C6orf120, C6orf47, CAMK2G, CCN2, CD83, CD99L2, CDC42EP4, CDCA4, CDKN2B, CDKN2C, CEBPB, CEBPG, CENPB, CHAMP1, CHMP1B, CHPF, CHST12, CHTF8, CKAP4, CLCF1, CLMP, COA7, COBL, COG1, CPSF7, CREBZF, CRK, CRKL, CSRNP2, CXCR4, CYP1B1, CYTH3, DCTN5, DCUN1D2, DDIT4, DDX24, DEDD, DEGS1, DIPK2A, DLX1, DNAJB1, DNAJC14, DNAJC30, DOLK, DUSP1, DUSP4, DYRK1A, E2F3, EDNRA, EIF2B1, ELF3, EME1, EPHB2, EPM2AIP1, EPOP, EPOR, ERCC4, ERCC6L2, ETF1, ETS2, EXOSC2, EXT1, F2R, F8A1, FADD, FAM107B, FAM110C, FAM117B, FAM20B, FAM217B, FAM43A, FARS2, FBXL4, FEN1, FITM2, FKRP, FLCN, FOSL2, FOXC2, FOXF1, FOXF2, FOXL2, FRMD8, FRS2, FRYL, FUT4, FZD2, FZD6, FZD7, FZD8, FZR1, GALNT10, GAS1, GLCCI1, GLT8D1, GNA13, GOSR1, GPAT4, GPBP1, GPR63, GRWD1, GTF2E1, GTPBP2, H2AX, HAPSTR1, HARS2, HECA, HES1, HEXIM1, HIPK3, HIVEP1, HIVEP2, HNRNPF, HOXC11, HOXC13, HPDL, HRCT1, HSDL1, HSPA13, HSPA1B, HYAL2, ICMT, IER2, IER3, IER5, IER5L, IL17RB, IMP3, INHBE, INVS, IRS1, IST1, ITPRIPL2, JAGN1, JUNB, JUND, KANSL1, KEAP1, KIAA0040, KIAA2013, KIF24, KLF3, KLF6, KLHL26, LDLR, LENG9, LGR4, LHX4, LIMK2, LMBR1, LRFN4, LRIG2, LRRC61, LRRC8C, LSM10, MACIR, MAD2L1BP, MAEA, MAGEF1, MANEA, MANEAL, MARVELD2, MBOAT1, MC1R, MDM2, MED13, MEIS2, MEPCE, MESD, MEX3D, MFAP3, MGAT1, MID1IP1, MIER3, MON2, MRAS, MRM2, MRPL34, MRPL57, MSRB1, MTHFSD, MTRFR, MUL1, MYC, NAA40, NCKAP5L, NECAP2, NETO2, NFATC3, NFE2L2, NIF3L1, NME6, NOA1, NOCT, NR2F1, NR2F2, NRF1, NRP1, NSMCE3, NUFIP2, NUP153, NUP62, NXN, OPN3, OSBP, OSBPL2, P2RY6, P3H4, PALM2AKAP2, PAQR7, PATZ1, PCBP1, PDF, PDGFA, PDP2, PEX13, PHF23, PIAS1, PIGM, PIGV, PIP4K2C, PISD, PITX1, PLA2G15, PLAGL1, PLAGL2, PMM2, PMS2, PNMA1, POFUT1, POLR3H, PPP2R2D, PRCC, PRLR, PRMT6, PRR3, PRR5L, PRUNE1, PSKH1, PYGO2, QSER1, QTRT2, RAB9A, RAP2B, RBM38, RDH13, RHOF, RHOU, RHOV, RIC8A, RIPK1, RMI2, RNF111, RNF145, RNF182, ROR2, RPRD1B, RRAGA, RTL8B, RTN4R, RUNX1, SCO1, SDC1, SEC61A1, SEMA4B, SGMS1, SGMS2, SH3PXD2B, SH3TC1, SIAH1, SIAH2, SIRAL2, SIX4, SIX5, SKIL, SLC10A3, SLC15A4, SLC16A1, SLC16A6, SLC1A4, SLC22A5, SLC25A37, SLC25A43, SLC26A2, SLC2A6, SLC31A2, SLC33A1, SLC35C1, SLC37A3, SLC61A1, SLC67A2, SMAD6, SMAD7, SMPD1, SNAP47, SOCS2, SOCS3, SOX12, SOX4, SP1, SP3, SPART, SPIN1, SPPL3, SPRED2, SPSB1, SRXN1, STEAP3, STS, STX6, SYNRG, TACC2, TAF5L, TAF7, TAPT1, TBC1D10B, TBC1D14, TBCC, TBX3, TENT5A, TET3, TEX10, TGIF2, THAP7, TIMM22, TIMM8A, TLCD3A, TLNRD1, TM2D2, TM9SF1, TMED7-TICAM2, TMEM11, TMEM115, TMEM127, TMEM168, TMEM170A, TMEM185B, TMEM250, TMEM37, TMEM43, TMEM97, TNFRSF10B, TNFRSF21, TNFSF9, TOB2, TOR1AIP1, TOR1AIP2, TOR3A, TPBG, TRAF4, TRUB2, TSC22D2, TSFM, TSKU, TSPAN17, TSPYL4, TUBB6, UBAP1, UBE2Q1, UBIAD1, UBL4A, UBTD2, UMPS, UQCC4, USF1, USP30, VASN, VCF1, VDR, VEGFA, VOPP1, WDCP, WDR26, WDR6, WDR82, YOD1, ZBED8L, ZBTB24, ZBTB35, ZBTB44, ZBTB6, ZCCHC3, ZCCHC8, ZDHHC3, ZDHHC5, ZDHHC7, ZFP36, ZFP36L2, ZIC5, ZNF121, ZNF124, ZNF281, ZNF286A, ZNF292, ZNF322, ZNF562, ZNF581, ZNF641, ZNF672, ZNF689, ZNF764, ZNF776, ZNF841, ZSWIM1, ZSWIM4

Column: 13059_2023_2862_MOESM2_ESM.xlsx-table_1_DF_target_category-overlapped
Caption: Additional file 2. It contains all processed data that was used to plot all the figures in this manuscript and YTHDF target definitions
Genes (594): A4GALT, ABCC1, ABHD15, ABL1, ABL2, ADAR, ADARB1, ADCY3, ADCY7, ADCY9, ADGRA3, ADNP, AFF1, AGAP1, AHDC1, AHNAK, AHNAK2, AHRR, AKAP1, AKAP13, ALDH1B1, ALG11, ALG2, ALKBH4, AMBRA1, AMIGO1, AMMECR1L, AMOTL1, AMOTL2, ANKLE2, ANKRD33B, AP1G1, AP5B1, APBB2, APOLD1, ARFGAP1, ARFGEF3, ARHGAP21, ARHGAP31, ARHGAP32, ARHGAP35, ARID1A, ARID1B, ARID2, ARID5B, ARSG, ASB13, ASH1L, ASXL1, ATMIN, ATOSA, ATP11A, ATP9A, ATXN1L, B3GALT6, B3GNT2, B3GNT9, BAHD1, BCAR1, BCL7A, BCL9, BCOR, BDNF, BEND3, BICD1, BIRC6, BLTP2, BMPR2, BRD1, BTBD7, BTN3A1, BTN3A2, C14orf119, C6orf89, CAMKK1, CAMSAP1, CANT1, CBFA2T2, CBX2, CBX4, CCNT1, CCNT2, CDK12, CDK13, CDYL2, CEBPA, CEBPZ, CELSR1, CELSR2, CELSR3, CEMIP2, CENPO, CHAC1, CHD6, CHD7, CHD8, CHML, CHPF2, CHST10, CHST14, CHST15, CHST3, CHSY1, CLCN4, CLTC, CNNM2, CNST, CPD, CREBBP, CRTC3, CSF1, CSRNP1, CSTF1, CSTF2T, CTNND1, CYBC1, CYREN, DACT1, DAG1, DCAF1, DCBLD1, DCLRE1B, DENND5A, DENND5B, DHX33, DIDO1, DISP1, DIXDC1, DLG5, DLX4, DOCK5, DSE, DSTYK, DUSP16, DYRK2, DYRK3, EGFR, EHMT1, EP300, EPHA2, EPN2, ERC1, ERRFI1, ESS2, ETV3, EVC, EXT2, EXTL3, FAF2, FAM156B, FAM20C, FAM78A, FAT1, FBXL14, FBXO31, FBXO34, FBXO42, FBXO46, FBXW2, FEM1A, FEM1B, FHIP1B, FIGN, FIGNL1, FJX1, FKBPL, FOXK1, FOXK2, FOXN3, FOXO1, FOXO3, FRAT2, FUT1, FZD1, FZD5, GALNT2, GCC1, GDF11, GEMIN4, GEMIN5, GFOD1, GGA3, GJC1, GNA12, GPR161, GPR37, GTF3C4, H6PD, HARBI1, HASPIN, HDHD3, HEATR6, HEG1, HIP1, HLCS, HPS6, HS6ST1, HS6ST3, HSPA1L, ICAM1, ICE1, ICOSLG, IGF1R, IKBKB, IL17RA, IL4R, IL6R, INSR, INTS5, IP6K1, IQSEC1, IRF2BP2, IRF2BPL, IRS2, ITGA5, ITPRIP, IVD, KANK1, KANK4, KANSL3, KAT6A, KBTBD6, KCTD15, KCTD2, KCTD20, KDM6A, KIAA0232, KIAA0513, KIAA1549, KIAA1958, KIF13A, KIF1B, KIF3B, KLF13, KLF4, KLHL18, KLHL21, KLHL36, KLHL9, L3MBTL2, LARP1, LATS1, LATS2, LCMT2, LEMD3, LHFPL2, LIMD1, LMTK2, LNPEP, LRP6, LRRC14, LRRC8A, LRRC8D, LRRC8E, LRRN2, MAML1, MAML3, MAP1S, MAP2K4, MAP3K4, MAPK4, MARS2, MARVELD1, MAT2A, MCL1, MED13L, MED26, MEGF9, MET, MFHAS1, MGA, MGAT2, MGAT5, MICAL3, MID1, MN1, MRTFB, MSANTD3, MSL2, MTF1, MTMR4, MYO9B, MYPN, NAV1, NCEH1, NCOA2, NEU3, NFE2L1, NFIL3, NFYA, NHS, NLRC5, NOTCH1, NOTCH2, NR3C1, NSD1, NUAK1, NUAK2, NUDCD3, NUP50, OGDH, OLFM1, ORAI2, OTULIN, OXSR1, PANX1, PAQR4, PCF11, PCNX1, PCNX3, PCYOX1, PDE10A, PDPK1, PDPR, PEAK1, PEG10, PFKFB3, PGBD1, PHF12, PHF20, PHLDB2, PHLPP2, PI4KB, PIK3C2B, PIK3R4, PIP4K2B, PIP5K1C, PLEKHF2, PLEKHM1, PLXNA2, PODXL, POGK, POGZ, PPARGC1A, PPARGC1B, PPM1B, PPM1D, PPP1R15B, PPP1R26, PPP4R1, PPP4R3A, PPRC1, PRAG1, PRDM4, PRKX, PRMT2IP, PRMT9, PRSS23, PTCH1, PTGR3, PTPRJ, PTRH2, PURB, PWWP2B, PXDN, PYGO1, QSOX2, RAB11FIP5, RAB40C, RAF1, RAI1, RASAL2, RBM12, RBM12B, RBM15, RBM15B, RBSN, RCOR1, REPIN1, RGMB, RHOB, RHOBTB2, RIOX1, RNF139, RNF213, RNF24, RNF26, RPP25, RPRD2, RPS6KB1, RPUSD2, RREB1, RRP1B, RSBN1L, RTL10, RTL6, RUNDC1, RUSC2, SACK1D, SACK1G, SACS, SCAF8, SCARA3, SEC16A, SEPHS2, SERTAD1, SERTAD2, SERTAD3, SETD2, SETX, SGSH, SH3BP4, SH3PXD2A, SHPK, SHROOM3, SIK3, SIN3A, SIPA1L1, SIPA1L3, SLC12A7, SLC16A5, SLC22A23, SLC25A28, SLC25A29, SLC30A1, SLC35E1, SLC35E2B, SLC45A4, SLC7A1, SMAD3, SMCR8, SMG8, SMURF1, SNX19, SNX33, SOCS5, SON, SPATA13, SPATA2, SPTBN1, SSH1, SSH2, ST3GAL1, ST3GAL2, STIL, STK35, SUGP2, SYDE1, SYDE2, SYNJ2, TAB2, TADA2B, TAF1C, TANC2, TASOR2, TATDN2, TBC1D16, TBC1D24, TBC1D9, TBC1D9B, TBL1X, TCF19, TCF20, TENT4A, TENT5B, TENT5C, TET2, TEX2, THADA, THAP11, THAP12, THBS1, TICAM1, TIGD5, TIPARP, TMCC1, TMEM186, TMEM203, TMEM223, TMEM51, TNFAIP1, TNFAIP3, TNRC18, TNS3, TOMM40L, TOR1B, TRAF6, TRAK1, TRERF1, TRIB1, TRIM32, TRIM56, TRIO, TRIP12, TRPS1, TRRAP, TSC22D1, TSHZ1, TSHZ2, TSPYL1, TTC28, TTI1, TTL, TTPAL, TUG1, TULP4, TXNDC11, UBE3B, UBQLN2, UNC13B, URB1, URB2, URGCP, USP10, USP31, USP38, USP6NL, USP9X, VANGL1, VCPIP1, VIRMA, VPS18, VPS39, WDR47, WDR81, WSCD1, XXYLT1, XYLT1, YTHDF1, YTHDF2, YTHDF3, ZBED1, ZBED4, ZBED5, ZBTB10, ZBTB2, ZBTB22, ZBTB37, ZBTB38, ZBTB39, ZBTB5, ZBTB7B, ZC3H12C, ZC3H4, ZCCHC14, ZCCHC2, ZFHX3, ZFP64, ZFX, ZHX3, ZKSCAN1, ZKSCAN5, ZMYND8, ZNF12, ZNF136, ZNF140, ZNF142, ZNF146, ZNF148, ZNF160, ZNF202, ZNF217, ZNF275, ZNF317, ZNF318, ZNF319, ZNF324, ZNF35, ZNF398, ZNF445, ZNF451, ZNF460, ZNF468, ZNF473, ZNF496, ZNF503, ZNF507, ZNF513, ZNF525, ZNF526, ZNF543, ZNF544, ZNF592, ZNF623, ZNF629, ZNF646, ZNF687, ZNF691, ZNF700, ZNF707, ZNF746, ZNF765, ZNF778, ZNF8, ZNF800, ZNF831, ZNF865, ZNFX1, ZRANB1, ZSCAN12, ZSCAN29, ZSWIM6, ZXDB, ZXDC
